Gene lists read by software from the paper's tables and supplementary files (Rummagene). Names were converted to human gene symbols, whatever the organism studied; row order is not kept.

Genes (121): ABHD16B, ACADVL, ACKR5, ACSL1, ADGRB3, ADPRM, ANKRD60, ARHGAP45, ARL3, C7, CACNA1S, CASK, CASKIN1, CCNE1, CCT8, CD151, CD1C, CDK5R2, CMYA5, CORIN, CYBA, DCHS1, DCLK2, DDO, DGKQ, DOCK6, DUSP4, EFCAB5, EMID1, FMNL2, FMO3, GABRD, GDF2, GIPC1, GLB1L, GPHN, GPR162, GPRIN2, HACL2, IDUA, IL1RAPL1, IL6ST, INPP5A, JAK2, KANK2, KCNH7, KIF21B, KIRREL1, KLRK1, LAMC3, LDB3, LDLRAD4, MCCC1, MEF2B, MFHAS1, MIEF2, MROH9, MVD, MYH15, MYO3A, MYRIP, NBEA, NLGN2, NOBOX, NSD1, NTSR1, NUDT14, NUDT19, OSBPL2, P3H3, PANX2, PER2, PKN1, PLCB2, PLEKHG5, PPP6R2, PSTPIP1, PTGER1, PTPRN2, PTPRZ1, PXDN, R3HCC1, RASGRP2, RASSF10, RBBP8NL, RBM38, RNF135, ROCK1, SALL3, SBF1, SCAMP4, SCO1, SDC2, SESTD1, SFTPD, SGTA, SLC16A14, SLC17A5, SLC25A33, SLC39A3, SPEM2, STAMBPL1, STAT6, STK16, SYDE1, TCOF1, TEDC1, TEPSIN, TMEM121B, TMEM201, TNS3, TPD52L2, TRIM23, TULP4, UCKL1, USP14, VWC2, WAPL, WSCD1, ZFHX3, ZNF536
Column: pone.0240787.s003.docx-0-Symbol; pone.0240787.s003.docx-0-Symbol_1
Caption: were located in 272 genes and a list of these is available in the **S3 Table**  List of genes with significant DMRs (p<0.0005) from the breed comparisons.Breeds Beagle (Bea), boxer (Box), German shepherd dog (Ger), Great Dane (Grea), Labrador retriever (Lab), pitbull terrier (Pit), Rottweiler (Rot) and walker hound (Wal) are all compared in the direction of first compared to second.(DOCX)  Click here for additional data file

Genes (15): CBARP, CSMD1, DOK7, GAB3, GALNT17, KAZN, NFRKB, POPDC2, PRDM10, RASSF10, RNF135, STK11, UCKL1, ZNF511, ZNF512B
Column: pone.0240787.s005.docx-0-Symbol
Caption: sexes, situated across 17 chromosomes and located in, or close to, 21 unique genes (**S5 Table**)  List of genes with differentially methylated regions between female and male dogs.Location is presented as chromosome:start-stop and adjacent regions have been merged. Strand is indicated by 1 or -1. Negative log fold change (FC) is less methylated in females and positive more methylated in females.(DOCX)  Click here for additional data file

Paper: PMC7595415
